Paper: PMC9384365
Gene lists read by software from the paper's tables and supplementary files (Rummagene). Names were converted to human gene symbols, whatever the organism studied; row order is not kept.

Column: main.nxml--Gene
Caption: were identified, which examined the association of 130 polymorphisms in 61 genes with COVID-19 (**Table 1**)  Characteristics of the studies reporting gene polymorphisms related to SARS-CoV-2 infectionACE1ACEACE2AGTAGTR1APOEBIN1CCR5CYP2R1DDR1DIO2DMGDHDPP4Factor VFactor XFCGR2AFCGR3AFPR1FurinFUT2GCGPX1GSTA1GSTM1GSTM3GSTO1GSTO2GSTP1GSTT1IFITM3IFNL3/4IFNL3IFNL4IL-10IL17AIL37IL6LZTFL1MBLMERTKMTHFRMUC5BNADSYN1NLPR3PAI-1PER3PNPLA3PPCDCPTX3SERPINA4SERPINA5SOD2TIRAPTLL1TLR3TLR4TLR7TMPRSS2TNFATNFBTNFRSF13CVDR
Genes (56): MERTK, IFNL4, TNFRSF13C, TLL1, IL37, IL17A, GPX1, AGT, NADSYN1, CCR5, GC, SERPINA5, DIO2, MBL2, TLR4, TIRAP, IFITM3, ACE, FUT2, IFNL3, SERPINE1, PER3, LTA, GSTO1, GSTM1, GSTT1, FCGR2A, GSTA1, FCGR3A, DDR1, PTX3, APOE, IL6, DPP4, SOD2, TNF, LZTFL1, GSTP1, PPCDC, TMPRSS2, TLR7, ACE2, TLR3, AGTR1, IL10, BIN1, GSTM3, FPR1, CYP2R1, GSTO2, MTHFR, SERPINA4, VDR, MUC5B, PNPLA3, DMGDH
